Paper: PMC9545458
Source: Rummagene, which extracts columns of genes from supplementary tables. Genes are given as human symbols even where the study used another organism, and not in the table's order.

Column: ALL-77-2520-s006.xlsx-Sheet1-Unnamed_0
Caption: plots are shown in Figure 5C, respective gene lists can be found in Table **[Link]**  Table S9  Click here for additional data file
Genes (466): CTSG, F10, COL6A1, LAMA4, APOL1, PLAT, ERC2, ECM2, WSCD1, TNFSF18, MAMDC2, MYH11, TWIST1, UBXN10, SSTR1, GDF10, P2RX1, EPHA7, ISLR, INSC, PPP1R9A, DIRAS1, XKR4, MAP1A, NMUR1, SHOC1, SLC6A14, LGI1, IL22, KCND2, ZNF423, PLA2G2C, FXYD2, RAB3C, CSMD3, MMP16, JPH3, FXYD6, CYP24A1, AKR1B15, IDO1, COL4A3, ID1, ADAMTSL3, PDZRN4, GIPC3, CXCL12, TMEFF2, PTGIS, CCL19, SCN7A, C7, AGR2, NMNAT2, DPT, TGM6, FGF7, KRTDAP, FGF10, GREM2, GALNT15, IL17REL, RSPO3, CXCL1, CPEB1, JPH4, ABCA4, NKX6-1, POU4F2, WARS1, ARMC3, PCDH10, FN1, NDST3, LYVE1, SBK3, PIEZO2, IL26, KCNB1, TACR2, FERMT2, SUSD5, ADAM33, CXCL10, TIMP3, MAP1B, SLC26A9, PDE1C, SOX10, KCNN3, ACTG2, CORO2B, MASP1, SCN3A, COL6A2, NTRK3, OSM, PI16, FREM1, RARRES2, SERPINA3, NR2F1, MFAP5, LAMA2, ART4, CXCL11, GALNT17, FHL5, STAP1, COL25A1, CCL16, RGS7BP, PPP1R14A, KLK6, ACKR1, LMOD1, FRMPD4, SDC2, SGCE, PGBD5, ITIH3, ANGPTL1, SRL, ZNF536, PLA2G2F, PLXNA4, NLGN1, PABPC5, FEZF2, CNN1, WFDC1, NRK, EN1, MCAM, ARSL, LOC124900286, EPHA5, KCNT2, DNAH17, FOS, DDR2, LRFN5, CADM3, RUNDC3A, TCF21, ST6GALNAC3, GCGR, HS3ST4, ADGRB3, RECK, ZIC2, FBLN2, LGI2, RADIL, TNXB, SYNM, FMOD, IGF2, GABRG2, SGCA, MS4A1, FRMD5, S100A7A, MAP1LC3C, PHACTR3, GPR20, HOXC13, TFF3, GRIK3, CDH19, PRPH2, NRXN1, MMRN1, MYT1, C3orf70, ENPEP, CALD1, KCNJ3, PRELP, FAM107A, CMA1, UNC5A, CDH2, FILIP1, DPF1, ISL2, DCDC2C, ICAM4, AMPD1, ADGRA2, BANK1, TPM2, FCRL5, OMD, SLIT3, C5AR2, LINGO1, AKAP12, RIMS1, PLCXD3, ERN2, ENKUR, TCEAL7, NID2, CILP, LRRC17, PODN, NT5E, SOCS3, LRRC4C, TMOD1, STUM, CLEC3B, PCP4, TRHDE, ADCYAP1R1, SPARCL1, GSTM5, CACNA1H, HEPHL1, RBPMS2, TMEM132C, HPSE2, ADAMTS19, ADRA2A, NOS2, GLRB, RELN, ADAMTS5, FAIM2, POPDC1, CCL23, CCDC80, CRB1, SMIM10, TYRP1, HOXB6, ADGRD1, SFRP2, CYS1, AK5, ADAMTS8, NOL4, PTPN5, LDB3, EFHD1, LRRC4B, OLFML1, IL36G, APOD, CLMP, COLEC12, SYNPO2, LRRTM1, NACAD, ZBTB16, OPCML, RNASE1, TPM1, EPDR1, TFF1, CASQ2, BLK, IP6K3, EMILIN1, KANK2, P2RY6, IFNG, SRPX, KCNH5, BHMT2, NIBAN3, FMN2, RGS22, TBX5, XDH, MMP12, PTCHD1, PTPRH, SSC5D, HRC, DUSP26, APOBEC3A, NEXN, NPAS4, MEOX2, PTGFR, KIAA1755, KLK5, HTRA3, CXCL6, NDNF, SOBP, HAND2, FOLR2, EBF2, ABI3BP, ABCC9, FHL1, PGM5, REM1, SELENOM, HSPA6, DAAM2, RCAN2, PRUNE2, ZFPM2, FIBIN, CCL18, GNG7, IRAG1, ACTC1, FNDC1, PAPOLB, CD19, AEBP1, P2RX2, DES, CD177, STON1-GTF2A1L, NEGR1, SEMA3D, TTLL6, CNTN4, NT5C1A, SPRR2F, CXCL9, KCNJ8, LRRC10B, CADM2, ARHGEF25, LILRA5, TM6SF2, KCNA5, PNCK, NCAM2, MSLN, FBLN5, SBSPON, OGN, NPAS3, MYL9, CALHM5, GFRA3, CCL14, NPTX1, F13A1, FLNC, CHRDL2, BHLHE22, C1QTNF7, TRABD2B, DCN, PTX3, INMT, ANK2, STAB2, BATF2, PDLIM3, PRMT8, EPHA3, FBN1, NXPH3, TMEM108, HIF3A, SMOC2, SULT1E1, PLA2G4E, TSPAN2, PDK4, JAM3, FCRL1, FOXF1, RYR2, ADH1B, PKHD1L1, MSRB3, AARD, CSPG4, MAPK4, CHRM3, TRPA1, MRGPRF, ITGA8, PDE3A, ELN, SPRR2G, FAT4, AOC3, DUOX2, HRCT1, NAP1L3, PGR, SCARA5, OTC, FNDC5, HSPB6, LRRTM4, NYAP2, PCDH9, INSRR, ADAMTSL1, PPFIA2, RAB9B, POTEF, GFRA1, RHOJ, DEFB4A, SPRR4, TAGLN, C3, RSPO1, IL19, RBM24, MYOCD, CLDN5, CD22, CACNB2, JPH2, TMEM47, MUSK, LARP6, FCER2, SVEP1, OMG, FOSB, S100A7, FPR2, PITX2, EBF1, SOD3, RDH10, SGIP1, NID1, HSPB7, MUC16, IGSF10, SPEG, PLA2G5, TGFB1I1, BCHE, DMD, MGP, CTNNA3, HTR2A, MYO18B, SORCS1, TNIP3, CLEC4G, GPC6, PLP1, KLHDC7B, LGI4, PURG, MYLK, PDE5A, CHRDL1, CCL13, TMEM255A, PLCB4, CNGA3, ACTA2, ABCA13, CLU, IL5RA, MFAP4

Column: ALL-77-2520-s016.xlsx-Sheet1-Unnamed_0
Caption: plots are shown in Figure 5C, respective gene lists can be found in Table **[Link]**  Table S11  Click here for additional data file
Genes (749): SAA1, IFIT3, LGI3, TYMP, NACAD, PDLIM3, GNG3, HIF3A, IRF1, IFI27, TLR2, INCA1, EPHA5, LYPD6B, GFRA1, HOXC8, PARP14, GDF10, CHI3L2, CCL20, RPRML, MYLK, SAMD5, FOXI2, SYNM, GNGT1, MAMDC2, ETNK2, ERC2, PRKAA2, GBP4, ABCC9, CD300E, RBPMS2, ADGRA2, IHH, KCNJ10, PLEKHG2, SEPTIN3, SPIN2A, ACER1, LAP3, DPYSL4, PAQR8, MT1G, SNCB, F10, PHGR1, PLEKHG7, C8orf48, FLNC, OR1L8, SPINK5, CPLX2, GBP1, SPRR2G, LOC124900286, LRRC10B, CASP14, GABRA5, RSPO3, FEZF2, ENHO, WNT16, KCNJ3, LRRN3, CIDEA, SMIM24, NDST3, LRRTM1, GABRG2, GARIN4, ELMOD1, KRT78, TNFAIP6, KLHDC7B, ACAN, IL12A, STAT1, WARS1, SYT1, CCDC33, WDR72, SYT9, MYT1, IFNE, ABO, UGT1A4, PACSIN1, STRIP2, ONECUT1, JPH4, THSD7B, CLEC4E, PDE6A, IL22, SMIM36, MS4A1, FAM25C, IFI44L, TAGLN, SYT15B, EEF1A2, DLX4, C7, RGS7, PADI1, CTNNAL1, TUBB3, SPRR2F, PI16, NT5E, JPH2, S100A7, SPINK8, AVPR2, DES, DDAH1, S100A7A, GPR22, BCL2L14, NTNG1, HS3ST6, LMOD1, KCNA5, SAA4, OSM, SCN2A, LRRC7, ASIC2, MPPED1, ABCA12, UBE2QL1, IL12B, RIGI, PLPPR1, PABPC5, FN1, IGF2BP2, TNIP3, SLC5A9, UPK1B, BRSK2, KRT75, APOL6, CES1, TERT, TTBK1, RAG1, KLK5, DPT, ENKUR, MX2, MMP25, GAP43, UPK2, HMGA2, ADH1B, LAMB4, SNX10, VSIG10L2, RUSC2, GBA3, NRCAM, NPFFR1, FRMPD4, FSD1, PNPLA1, TRPM3, ZDHHC22, ZIC1, TRIM31, LYVE1, TSPAN12, NCAN, CXCL10, CDH2, GLI2, RUNDC3A, DPF1, LRRC17, ADAMTS4, OR13A1, CRISP2, BMP2, STRA6, DAAM2, EPSTI1, MYBPC2, VGF, SLC6A7, TTC9B, CA10, KRTAP3-2, KANK2, DDX60L, SMIM10, TNFRSF18, MUC21, CRYBA2, MT1M, TREH, SLC26A4, SPRR4, GSTT2B, PRRX2, NOS2, APOL4, ANXA9, PRPH2, DIRAS1, RECQL4, CXCL6, TFAP2B, CLGN, TRIM22, MMRN1, IL12RB2, FOSB, ASTN2, PURG, LAMP3, CSF3, IGSF10, ADAMTS19, NKX3-2, BSN, TMPRSS11B, LIPG, PLAAT5, PRELP, ABI3BP, LILRA5, CMA1, KCNS2, ADAMTSL1, C4orf50, PLA2G7, TYRP1, SMIM41, HAND2, HRC, USH1C, NRG4, BRINP3, C11orf87, OLR1, NMUR1, NKAIN2, KCNC1, CLEC4D, KRT19, FHL5, CTNNA3, BCL2A1, CFAP300, HSPB7, HTR4, C1QTNF7, MEFV, CXCL1, TMC1, C1orf167, FCGR3B, STON1-GTF2A1L, POTEF, RAB39A, PNMT, IFI6, EPPK1, CPA6, CCR8, RAB9B, GCGR, TCF21, KIF5C, OR2I1, PCDH10, PLA2G2F, KCNJ9, IL19, CCBE1, PGPEP1L, CXCL11, SHD, ACVR1C, EDN3, KCND2, FAM89A, FPR2, FILIP1, EGR3, RIMS2, ANGPTL1, PGR, AKR1B15, HOXC9, CD207, EZHIP, IL31RA, SFTA2, CD80, CRTAC1, PML, NR1I2, PLA2G4E, TNFSF18, DCX, CILP, JAKMIP1, PGM5, PDK4, PLA2G2C, AKAP12, TGM6, KRT4, ADGRB2, MYOCD, HPGD, SPATA31H1, DOC2B, SCN7A, CHST2, CXCL9, CD177, ADGRE2, MX1, CFHR3, INSYN1, PAEP, SPP1, IGFL4, HAS2, PLCXD3, DDX60, KLB, LHX2, LDB3, TLR8, TMEM151B, SGCA, HS3ST4, KYNU, VNN1, HSPB6, TMEFF2, NRIP3, HOXC13, REEP1, PTGES, SLC52A3, ATF3, CCL26, DLX6, CRB1, GALNT15, IL10, OAS2, MAPT, ARMC3, CACNA1A, SHANK1, IGFL2, CPNE9, CACNG4, PPP1R14A, MMP12, ADAMTS8, C9orf152, BAMBI, PKHD1L1, HSPA2, KCNF1, MC5R, LRRTM3, VCX, INA, SUSD5, SPOCK3, STK33, STH, EN1, PLA2G5, FAM25A, FCER2, SLC46A2, KCNH5, TM4SF19, PEX5L, CHRDL1, SLC6A4, RDH10, CLEC3B, GIPC3, FAM222A, APOBEC3B, GDA, RIMS1, STAC2, GZMB, ZDHHC15, DNAH17, WSCD1, CIMAP1B, PRR35, FHL1, CRISP3, ABCA13, OAS3, EPHB2, SEC16B, NEUROD2, ADGRG3, RNASE7, APOL1, SPARCL1, KRT6C, PLAT, SMOC2, TAFA5, SCIN, PDE5A, ACTA2, GUCY2C, MUC16, GREM2, RGS1, FCN1, CMPK2, APOBEC3A, CNGB3, SYN2, SLC26A9, PTPRQ, AARD, CASQ2, ACTC1, SLC14A2, GPR158, GPT, ZNF732, KBTBD12, FLVCR2, SOD3, OGDHL, NEXMIF, KRTDAP, MYL9, PRUNE2, IP6K3, KCNIP4, CCL8, CELF3, GATA4, GYS2, UGT1A7, KRT14, DIRAS2, SGK2, ICAM4, HAS3, FBLN5, IGF2BP3, OASL, TNFRSF8, DUOX2, NT5C1A, SHOC1, ZNF536, LRRC4C, CCDC194, PTN, CASP7, ASPNAT, CYP24A1, ELAVL2, ICAM1, CDH20, KCNB1, SLC28A3, IFI44, P2RY6, LCE5A, PCP4, AEBP1, ADCYAP1R1, CCDC190, TAP1, PSAPL1, HOXC10, PADI3, ZC3H12A, NDNF, AOC3, FNDC1, PTPN5, LY96, HRK, ART4, GRM7, PALM, PPP1R9A, GBP5, LRRC24, EMILIN1, ACTG2, ARX, CBY2, CYP2F1, MT1H, KRT40, SECTM1, BRINP1, LILRA1, IRX6, C8orf82, CRNN, GBP7, FOS, SLC26A2, C5AR2, SOCS3, CADPS, FAM174B, EPS8L3, SAMD9L, G0S2, CACNA1B, LINGO1, OTC, SLC7A4, SLC6A17, CACNA1H, BCHE, NR4A1, HPSE2, ENAM, OPCML, CSF3R, ETV7, PLP1, LILRA6, BATF2, ZBTB16, SNTG1, MB, GPR50, RBM24, RTP4, RSAD2, LYPD5, ZIC5, FETUB, B4GALNT2, MFAP4, KRT33A, SBK3, FMN2, ANO4, MMP9, NPC1L1, NOL4, OXGR1, SULT1E1, HEPHL1, ISG15, CYP2J2, SIGLEC12, LOC102724428, TREM1, SPINK7, FAM78B, SOX1, PDE3A, AIM2, MRGPRF, UBXN10, EGR2, ZNF98, PTPRH, CLDN10, MYH11, MT1A, KCNE1, PMM1, UGT1A1, IL36G, ZIC2, HSPA6, ATP1A4, CDH19, KCNJ5, AIFM2, CNGA3, FTH1, KRT10, MAL, TMEM132C, NKX6-1, FCGR3A, INSC, RGS8, HRH1, CFAP251, FIBIN, GPR171, AADAC, WNK4, APOD, SLC5A12, HMGCS2, SERPINB4, IL34, LRRTM4, NLRC5, IFNG, NEURL3, PMCH, HELZ2, DNAH11, MAP1LC3C, PTGIS, SLCO1A2, ELOVL7, CALB1, NCOA7, SLC52A1, SNCG, TNR, SBSPON, TPM2, DCDC2C, KCTD16, QRFPR, EPHA8, CGAS, LRFN2, PRMT8, ZBP1, EGR1, LILRB2, IL26, ACADL, CAMK2N2, ABCA4, SSTR1, GFRA3, KRT32, NR2E1, SLC6A14, CDH8, MEOX2, TMC5, CTLA4, TACR2, ENDOU, IDO1, TRPM8, CD7, CCL3, NR4A3, SLC51A, PLSCR2, BNC2, UBE2L6, CD274, MYH13, ITIH3, KNDC1, ADGRE1, HOXA10, IL4I1, NYAP2, MARCKSL1, PDZRN4, CFB, SLC24A2, SLC4A10, TEX52, CCL16, NETO1, BST2, CCDC60, NLGN3, CLEC4G, CABP7, IL1RAPL1, SULT4A1, CADM2, CSMD3, SLC9A4, CLVS1, SHOX2, XCL1, XDH, SYNPO2, PLAUR, CCDC110, MSRB3, IFIH1, KLK6, HAPLN3, C2orf72, CROCC2, P2RX1, CNN1, LILRB3, ACOT4, PGBD5, SH3BGRL2, TFF3, CLDN24, CYP27C1, QPCT, UBD, NXF3, PITX2, XAF1, MOGAT1, IFI30, APOL2, SMPD3, HTR2A, IFIT2, ELFN2, CNTN6, IL2RA, SERPINA3, PLEK, OLFM1, C1QTNF4, GPR68, COLEC12, SPOCD1, DEFB4A, SOCS1, PTX3, SAA2, RPL10L, EXOC3L4, PTCHD1, TCEAL7, POU4F2, MROH2A, DPYSL5, FOXD2, CDH3, TFEC, CNGB1

Column: ALL-77-2520-s009.xlsx-Sheet1-Unnamed_0
Caption: plots are shown in Figure 5C, respective gene lists can be found in Table **[Link]**  Table S10  Click here for additional data file
Genes (683): ACTG2, RGS8, PCBP3, TNFRSF4, PTGIS, MMP1, CFB, OMG, NCAM1, KCNIP4, IGF2, LY96, PEX5L, ST6GALNAC5, ISL2, KLK5, MYLK, SLC14A2, COL4A3, NDST3, SLC15A3, GNAZ, TMEM150B, APOL1, CLEC4D, CLMP, PKHD1L1, SMOC1, RCAN2, ATP1B2, DUSP26, AGR2, EGR2, CTXN1, ATP1A2, ART4, CFI, UTS2R, ADAMTSL3, PHLDB2, PROX1, NTRK3, GCK, SAA2, SELENOM, CORO2B, TREML2, HMGCLL1, SLIT3, CXCL10, HAS2, IFIT3, IFI30, ST3GAL5, MFAP5, SLC6A7, ENPEP, SOBP, FRMD5, CCR8, SYT1, PACSIN1, TLR2, HAPLN3, SGIP1, OASL, CDH2, NRP2, STUM, IL6, CCL18, ZFPM2, SOX1, HEPHL1, TRIM31, PCDH9, CD274, SLC8A3, SH2D1A, LRRC4B, PLPPR1, FHAD1, FRMPD4, C1S, ICAM1, PRUNE2, OR2I1, FREM2, SEMA3D, CD177, LILRA5, OSR1, APOBEC3A, HTRA3, MMRN1, DDX60L, MS4A1, CFHR3, MSRB3, DKK1, CHN1, CLSTN2, EPDR1, HLA-F, RGS1, PLA2G4E, FOLR2, BCL2L14, CDH4, IFNG, GLI2, NMNAT2, LRRC71, LILRB3, CXCL11, BANK1, PTPRH, CMA1, SIGLEC1, ADAMTS16, ADAMDEC1, MAP1A, PRDM6, LYVE1, SORCS1, RAB20, GABRA2, MAPK4, NPAS3, FOS, APOL2, HHIP, RAB3C, HMGA2, PLCL1, FGF13, CCN4, KIAA1755, DPT, SCIMP, AEBP1, TPM2, TCF21, OSM, SERPINE1, HIF3A, KLHDC7B, PDE1C, OGDHL, ANK2, SHC4, IL22, SECTM1, MYOCD, P2RX2, RAB39A, CMPK2, RBFOX3, WNT16, GBP1, ZEB2, MRGPRF, ITIH3, BATF2, UBE2QL1, TBX18, QRFPR, NEXN, KIF19, PNCK, HS3ST4, LILRB1, CPEB1, LRRC15, KCND2, LAMP3, TNIP3, PPFIA2, NRXN1, PLXNA4, TNFSF8, SLC1A2, ADGRG3, GLIS1, PTGER2, KCNH8, DMD, TRIM55, IFIT1, CTSL, CD300E, GNG3, LRRC32, ID1, PPP1R1A, SULT1C2, TFF1, PAEP, FAM78B, IL4I1, C7, CYBB, REM1, SDC2, TYMP, LILRB2, XAF1, AKR1B15, ZNF536, FAP, PLA1A, CYP24A1, MPPED1, TMEM176A, GREM2, CCR1, BST2, SYT11, HK3, FAM124A, GXYLT2, SNX10, TRPC3, UBD, ASTN2, IGFL2, C11orf87, SPOCD1, SPEG, PGR, PHF21B, TTLL6, TAGLN, HERC5, CXCL1, AMHR2, IQSEC3, NFE2, NEGR1, RBPMS2, MYL9, NNMT, ADAM33, RSAD2, SHH, CFH, IP6K3, DPP4, PARP14, KRTDAP, SOCS1, XKR4, LILRB4, PTCHD1, SPOCK1, GATA6, TYRP1, JAKMIP1, BMP2, TGM2, ATP10A, FSD1, HTR2A, SGCD, AMPD1, NEURL3, ARX, OLFM1, AARD, HPCAL4, APOL4, NPTX1, TNFRSF18, TNFRSF11B, SCN3A, SERPINA1, TTBK1, NDNF, OGN, IL12B, CXCL9, DCC, IL36G, SLC26A4, MS4A4A, LCNL1, OPCML, EMILIN1, THY1, CHRDL2, EPHA5, EOMES, DCX, FILIP1, EPSTI1, HRK, MMP12, PRMT8, IFI6, EXOC3L4, DPF1, KIAA0408, RARRES2, FBN1, STRA6, FN1, NPFFR1, COL25A1, PALM2AKAP2, DTHD1, ADAMTS18, AIM2, ACAN, CDH3, TMEFF2, IGFBP6, MFAP4, LMO3, FNDC5, DRP2, ARMC3, INSRR, PTX3, PLA2G2C, STC1, NPAS4, OSR2, CTSG, GSTM5, AMPH, NAP1L3, GAP43, PLCXD3, ROR2, FCER2, ICOS, LAMP5, SV2B, OR56B1, SELL, SUSD5, CCL19, SRPX, PLAT, ITGA8, JPH2, PDE3B, MMP16, NCAM2, CXCL12, KCNF1, DNAH5, KRT14, IGSF1, FOXF2, RSPO3, GPR20, DGKB, CMKLR1, SLC2A6, GFPT2, EGR3, DCHS2, PLA2G2F, EPHB2, LGI4, INSC, PHACTR3, NR2E1, SAA1, RNASE1, SLC6A14, CYP1B1, ILDR2, TMEM163, TREM2, SBK3, LRRTM4, FCRL1, WARS1, S100A7A, ACTC1, ZIC5, CHI3L2, MYH11, SCN1B, SRGN, LINGO1, TMEM176B, PLA2G7, HOXC9, NPC1L1, ALPK2, GBP4, FCN1, SEC16B, CHST2, LGI1, SOCS3, IGLL5, SALL1, C4orf50, VNN1, TTC9B, GABRG2, TNFRSF8, SPRR2G, FGF7, TCN2, CD300LF, VCAN, ENPP6, EPPK1, DEFB4A, GJA5, SHISAL1, ADGRL3, TSPAN11, ADGRB3, MUC3A, ADH1B, CACNB2, SSTR3, PRELP, CD22, SYNDIG1, OTC, P2RX1, PLP1, PKDCC, CCDC194, CCR7, UNC5A, CCL2, FAT3, CR1, PTCHD4, PLEKHG7, SCUBE3, TMEM132C, IGF2BP2, LRRC10B, PTGFR, CNN1, SEMA3C, LRRN3, TCEAL7, TRPM3, TAP1, FXYD2, OMD, VCAM1, CHRDL1, XCL1, TACR2, PRR16, MEFV, IFI44, P2RY6, INHBA, HSD11B1, CCL23, NLGN1, LVRN, IL7R, ITGA11, LRFN5, CCL16, IL1RAPL1, NLGN4X, PAK3, LRRTM3, GBP5, CLEC4E, CCL3, SCARA5, SOD3, CD180, FCRL5, RBM24, SLC26A9, NALF1, DDX60, CXCL6, KCNA5, LILRA6, CNR2, NRCAM, ANGPTL1, FCGR3B, LSAMP, IL2RA, TPSG1, CDH11, CXCR4, RGS22, PGM5, EPHA7, IFI44L, HRCT1, ADAMTS8, F2RL2, AKAP12, PPP1R14A, MEI1, FCMR, TLR8, SERPINA3, CD163, SIGLEC12, SOX10, LHX2, OR56A1, CUX2, DIRAS2, NOS2, BHLHE22, MAB21L1, FOSB, KLHL33, IL33, RARRES1, ARHGEF25, TMEM130, ABCA13, GRIK1, SGCA, FRMPD3, RTP4, ACTA2, APOE, GRIN3A, GATA4, CNGB1, HOXA10, DES, CTLA4, FBN2, SPATA31H1, RGS7, ONECUT1, AK5, GPR176, TRIM22, MYO18B, DLX6, VIPR2, DCLK1, FCGR3A, PDK4, MUC16, HGF, JPH3, FOXC2, RGS7BP, RUBCNL, CFAP54, IL31RA, CLEC4G, CCL8, GLRB, DPYSL4, C3, HOXC10, STAB2, FEZ1, PI15, ZNF423, MAP1LC3C, RAB39B, TPM1, CCDC33, F5, TM6SF2, NXPH3, PDZRN4, SAA4, CCDC80, MAP6, PMP22, BRINP1, FAIM2, SSTR2, MUC19, P2RX5, TMEM108, SPRR4, LRCH2, GFRA1, CADM2, LIN7A, PCDH10, ISG15, IGFL4, GPR171, KCNB1, GALNT8, IDO1, IGF1, TNFRSF13B, NOL4, SLC5A12, SIGLEC11, PMEPA1, NELL1, EN1, PTHLH, IL19, SHOC1, IFI27, CD80, ADGRA2, UNC13A, BCAT1, HOXB6, ADAMTS15, ACOXL, ENKUR, OAS2, BLK, ZBP1, PI16, CLDN24, ASIC2, GCGR, GADL1, HSPB7, FGF10, TRHDE, TAFA1, IL17REL, LMOD1, PLAAT4, CD19, LILRB5, COL22A1, MYT1, CACNA1H, HNF1A, MMP9, ETV7, TOX2, JCHAIN, MARCKSL1, ICAM4, TWIST1, TMEM140, TFEC, FHL1, MRC1, CADM3, LIPG, CNTN2, SGCE, PNPLA1, FLNC, PTPN5, NPTXR, ABCA4, NRXN3, CSMD3, KCNJ10, IGDCC4, DSCAML1, VSIG4, RAB3B, WDR72, TMC5, GPR158, NELL2, ANK1, SERPING1, MGP, GPC6, STAT1, F13A1, TMOD1, MUSK, NR4A3, NIBAN3, DEPP1, ADAMTS1, ASPNAT

Column: ALL-77-2520-s015.xlsx-Sheet0-ESGN
Caption: healthy controls can be found in Figure S9C (with respective genes shown in Table **S12**)  Table S12  Click here for additional data file
Genes (190): THPO, CCL8, FOXO3, DUOX1, NUP85, IRAK3, STAP1, KIT, PRLR, IL12RB1, OSMR, MAPK3, MMP12, IFI27, OSM, IL3RA, CXCR2, CXCR4, NKIRAS1, STAT5B, TTLL12, CD74, IRF7, SH2B3, IFNG, BAD, GFI1, KRAS, CSF1, CXCL9, LEP, IL36G, TFF2, TNFSF11, IL16, KRT18, OXSR1, KRT8, IL15RA, HIF1A, CCL11, TREM2, IL33, IL5, NOTCH1, LILRA5, CXCL12, IL2RG, SLIT3, TNFRSF11A, IL13RA1, PDGFB, EGR1, IFNE, EDA2R, CRLF1, CSF2RB, AIM2, IL23R, ADIPOR2, DUOX2, STAT4, CCL24, IL34, IL6, DOK1, CSNK2B, IL1RAP, IRF3, LILRA6, WNK1, IKBKE, FLT3, IFNAR2, ADIPOR1, SPI1, IL1RN, IL18RAP, OAS2, IFITM3, AXL, ECM1, OAS3, IRF1, IFNGR1, CCL19, TOLLIP, MUL1, ADAR, IL12RB2, CSF3R, ACTN4, IL10RA, STAT1, CXCL1, CCL4, STAT5A, CRLF2, TRAF5, ST18, TNFSF18, STAT2, PARP14, CD300LF, IL12B, CSF1R, IL18, ISG15, CCDC3, TNFRSF4, CLDN18, CCL20, LIFR, USP25, JAK3, GFRA2, XCL1, ACKR3, NLRC5, IL17RA, CXCL10, IL36A, GHR, ROBO1, NFKBIA, IFITM1, APPL2, LEPR, CCL17, IL1R1, PARP9, GPR75, RPS6KA5, CCR1, IKBKB, PTPN6, LAPTM5, TRAF1, ZBP1, ANGPT1, PAFAH1B1, FER, IL36B, IL18R1, TRIM44, IL15, EREG, FOXC1, TRIM6, IL10RB, TXNDC17, RABGEF1, SH2B2, TNFSF13B, CCL3, IL5RA, CCL26, CCR2, RBM15, SOCS1, PPARG, IL2RB, ARG1, CCL2, LSM14A, AKT1, CSF2RA, CD4, NKIRAS2, NMI, ACKR1, C1QTNF4, FCER1G, PLVAP, IL22RA1, STAT3, IL13RA2, GREM2, CASP1, IL31RA, RELA, BBS4, CAV1, IFITM2, PTPRC, PLCB1, WNT5A, IL17RB, RFFL, EXT1

Column: ALL-77-2520-s012.docx-0-Gene
Caption: , 12 , 13 , 14 , 15 For quality control, see Supplementary File **S1**  Table S1  Click here for additional data file
Genes (15): ZEB2, C3, IL7R, PITX2, CCDC80, RPS18, SERPING1, IL1RAPL1, NHSL2, SCIMP, BCAT1, HPRT1, SCN9A, DPYSL3, GAPDH
